Paper: PMC6842163
Gene lists read by software from the paper's tables and supplementary files (Rummagene). Names were converted to human gene symbols, whatever the organism studied; row order is not kept.

Column: 12864_2019_Article_6224.nxml--Nearest_Gene
Caption: becomes visible when it is wide enough. We found one overlapping SNP (BovineHD1600006691) at **2**  GWAS-identified significant SNPs, associated traits, and nearest candidate genesaCDH2GABRG2LOC104969301FHITDYRK2LOC511981KIF1AEPRSLOC786994SPRY1ANKFN1SHISA9
Genes (9): GABRG2 SPRY1 DYRK2 FHIT KIF1A CDH2 ANKFN1 EPRS1 SHISA9
